Source: Rummagene, which extracts columns of genes from supplementary tables. Genes are given as human symbols even where the study used another organism, and not in the table's order.

Genes (13): AASDHPPT, ATP6V0E2, B2M, IFIT5, NMD3, PILRB, PPP2R5C, RBM8A, RBPJ, RUNX1, SKIC8, TMED2, TRAM1
Column: 1753-6561-1-S1-S76.nxml--Unnamed_2
Caption: The fitted results of Model 1 are summarized in Table **2**  Parameter estimates for Model 1NMD3RBM8AATP6V0E2LTMED2IFIT5AASDHPPTB2MPPP2R5CTRAM1RBPSUHPILRBWDR61RUNX1

Paper: PMC2367521
